Gene lists read by software from the paper's tables and supplementary files (Rummagene). Names were converted to human gene symbols, whatever the organism studied; row order is not kept.

Genes (23): ALG13, ARX, ATP1A3, CDKL5, COL4A1, GABRG2, HCN1, HECW2, KCNA2, KCNQ2, MECP2, NEXMIF, NRROS, PIGN, PPP3CA, SCN1A, SCN2A, SCN8A, SLC2A1, SLC6A1, SMPD4, STXBP1, WWOX
Column: DMCN-65-50.nxml-Table_1-Genetic_finding

Genes (357): AARS1, AARS2, ABAT, ACOX1, ADAR, ADGRG1, ADSL, AIMP1, AKT1, AKT3, ALDH5A1, ALDH7A1, ALG1, ALG11, ALG12, ALG13, ALG2, ALG3, ALG6, ALG8, ALG9, ALPL, AMPD2, AMT, AP3B2, ARFGEF2, ARHGEF9, ARID1B, ARX, ASPA, ASXL3, ATP1A3, ATP5F1A, ATP6AP2, ATRX, BCKDHA, BCKDHB, BCS1L, BOLA3, BRAT1, BTD, CACNA1A, CACNA2D2, CASK, CC2D2A, CCDC88A, CCND2, CDKL5, CHD2, CHRNA2, CHRNA4, CHRNB2, CLCN4, CLN3, CNKSR2, CNTNAP2, COG4, COG6, COG7, COG8, COL18A1, COL4A1, COL4A2, COQ2, COQ4, COQ6, COQ9, COX10, COX15, CRPPA, CSTB, CTSD, D2HGDH, DBT, DCX, DDX3X, DENND5A, DEPDC5, DHCR24, DNAJC6, DNM1, DOCK7, DOLK, DPAGT1, DPM1, DPM2, DYNC1H1, DYRK1A, EARS2, EEF1A2, EHMT1, EIF2B1, EIF2B2, EIF2B3, EIF2B4, EIF2B5, EMX2, EPG5, EPM2A, ETHE1, EXOSC3, FARS2, FASTKD2, FBXL4, FGF12, FGFR3, FH, FIG4, FKRP, FKTN, FLNA, FOLR1, FOXG1, FOXRED1, FUCA1, GABRA1, GABRB2, GABRB3, GABRG2, GALC, GAMT, GBA1, GCH1, GCSH, GFAP, GFM1, GLB1, GLDC, GLI3, GLUD1, GLUL, GM2A, GNAO1, GNAQ, GNB1, GOSR2, GPHN, GRIN1, GRIN2A, GRIN2B, GTPBP3, HAX1, HCCS, HCFC1, HCN1, HECW2, HEPACAM, HEXA, HEXB, HLCS, HNRNPU, HOXA1, HPRT1, HRAS, HSD17B4, HSPD1, IER3IP1, IFIH1, IKBKG, IQSEC2, KCNA2, KCNB1, KCNC1, KCNH1, KCNJ10, KCNJ11, KCNMA1, KCNQ2, KCNQ3, KCNT1, KCTD7, KIF1A, KIF2A, KIF5C, KIFBP, KRAS, LARGE1, LIAS, MANBA, MAP2K1, MAP2K2, MBD5, MECP2, MED12, MED17, MEF2C, MLC1, MMACHC, MMADHC, MOCS1, MOCS2, MOGS, MPDU1, MTOR, MTR, NAGA, NARS2, NDE1, NDP, NDUFA1, NDUFA10, NDUFA11, NDUFA2, NDUFAF2, NDUFAF3, NDUFAF4, NDUFAF5, NDUFS1, NDUFS2, NDUFS4, NDUFS6, NDUFS7, NDUFS8, NDUFV1, NECAP1, NEDD4L, NEXMIF, NGLY1, NHLRC1, NPRL2, NPRL3, NRAS, NRXN1, NSD1, NSDHL, NUBPL, OCLN, OPHN1, OTX2, PAFAH1B1, PAH, PCCA, PCCB, PCDH19, PCLO, PDHA1, PDHX, PDSS2, PET100, PEX1, PEX7, PGAP3, PHGDH, PIGA, PIGC, PIGN, PIGO, PIGT, PIGW, PIK3CA, PIK3R2, PLCB1, PMM2, PNKP, PNPO, POLG, POMGNT1, POMT1, POMT2, PPT1, PRICKLE1, PRRT2, PSAP, PSAT1, PSPH, PTEN, PTF1A, PTS, PURA, QDPR, RAB18, RAB3GAP1, RAB3GAP2, RARS2, RELN, RFT1, RMND1, RNASEH2A, RNASEH2B, RNASEH2C, RNASET2, ROGDI, RORB, RRM2B, RUSC2, SAMHD1, SCN1A, SCN1B, SCN2A, SCN8A, SCO1, SCO2, SDHA, SEPSECS, SETBP1, SETD5, SHH, SIK1, SIX3, SLC12A5, SLC13A5, SLC16A2, SLC1A2, SLC25A12, SLC25A22, SLC2A1, SLC35A2, SLC6A8, SLC9A6, SMARCA2, SMC1A, SNAP25, SPR, SPTAN1, ST3GAL3, ST3GAL5, STAMBP, STRADA, STX1B, STXBP1, SUCLA2, SUCLG1, SURF1, SYNGAP1, SYNJ1, SZT2, TBC1D20, TBC1D24, TBL1XR1, TCF4, TMEM70, TNK2, TPP1, TREX1, TRIM8, TSC1, TSC2, TSEN2, TSEN34, TSEN54, TSFM, TUBA1A, TUBA8, TUBB, TUBB2B, TUBB3, TUBB4A, TUBG1, UBA5, UBE2A, UBE3A, VLDLR, WDR45, WDR62, WWOX, ZBTB18, ZEB2
Column: DMCN-65-50-s002.xlsx-Sheet1-Australian_Genomics_DEE_Flagship_Gene_List

Paper: PMC10952465
